Paper: PMC5632228
Gene lists read by software from the paper's tables and supplementary files (Rummagene). Names were converted to human gene symbols, whatever the organism studied; row order is not kept.

Column: v1.xml-Table_1-Target
Genes (5): CD274, KLRC1, HAVCR2, CTLA4, TIGIT
